Paper: PMC5671380
Source: Rummagene, which extracts columns of genes from supplementary tables. Genes are given as human symbols even where the study used another organism, and not in the table's order.

Column: NIHMS867695-supplement-Supplementary___Appendix__online_only_material__etc__.docx-2-gene
Caption: exome sequencing and postprocessing have been described elsewhere;19 with additional detail provided in the **appendix**
Genes (6): DSC2, DSG2, DSP, JUP, PKP2, TMEM43
